Paper: PMC4985347
Source: Rummagene, which extracts columns of genes from supplementary tables. Genes are given as human symbols even where the study used another organism, and not in the table's order.

Column: bjc2016184x6.xlsx-Sheet1-Unnamed_3
Caption: Click here for additional data file
Genes (68): ABCC5 ARMCX1 ATP11A ATP11C ATP7B BRCA2 CBX2 CCT8 CDKL3 CHKA CNGA1 CXCL1 CXCL10 CXCL8 CXCL9 DNAAF11 DYNC2H1 EGFR ENPP4 FASLG FBXL17 FGL1 GBP1 GCNT2 GRB10 HIVEP1 IDH2 IDO1 IFT22 IKBKB ITSN1 KLHDC7B KRT10 MACROH2A2 MAGED2 MLLT11 MYO9B NAMPT NAPRT NFIB NUDT6 P3H4 PCGF2 PER3 PLCH1 PML PPIF PRIMA1 RBM33 REPS2 RIPPLY3 RNF213 RPP40 RRM2 SCCPDH SH3BGRL SLC22A15 SLC5A6 SLC7A5 STAU2 STMN3 TIMM8A TMEM67 TRIQK UBR5 WARS1 WDR54 ZNRF1

Column: bjc2016184x5.xlsx-Sheet1-Unnamed_3
Caption: Click here for additional data file
Genes (196): ABCC6 ABTB3 ANO10 AP2B1 APOBEC3B ATXN7 BNC2 BPGM BRWD1 C18orf21 CALU CCDC88A CCNL1 CCR1 CCR2 CCR6 CD36 CEACAM4 CENPF CENPU CENPW CES1 CHST2 CLEC12B CLEC4D COL13A1 CSF2RA CTTNBP2NL CYP1B1 DAPP1 DEPTOR DHX30 DTL EDEM3 EFHC2 EGR1 ELMO2 ELP5 ENC1 ENPP3 EPB41 ERBB2 ERBIN ERRFI1 ESAM ETFBKMT ETV6 EVI5 F5 FAM169A FBXL17 FDXR FECH FHIT FZD2 GASK1B GCSAML GOLGA2 GPRIN3 HELQ HERC5 IDH1 IFI44L IFIT1 IFIT2 IFIT3 IGSF6 IL1B IL1RN IL2RB IRAK1BP1 IRF5 KCNK6 KIF18B KLRB1 KMT5A KRT86 LARS1 LETM2 LGALS8 LGR6 LIN54 LINS1 MANSC1 MAP1B MAP4 MEF2D MFSD8 MICALL1 MLC1 MMRN1 MOB1A MPP7 MSRB1 MTARC1 MXD4 MYEF2 NABP1 NAIP NAP1L5 NCSTN NIPBL NPHP4 NPIPB15 NSG1 NSMF NT5M NUP58 OGFR OPA1 OR2W3 OSBP OTUD4 PARP9 PAXBP1 PCLAF PCNX1 PDE7A PDK4 PHF7 PHTF1 PIP4K2B PITHD1 PLCG1 PLS3 PLXNC1 PQBP1 PRKCH PTGDS PTGS1 PTGS2 PTPRC PTX3 PURB QKI RAB37 RARA RBM25 RLIG1 RNF10 RNF144B RPAP1 RPL31 RRM2 SALL2 SASH1 SCAMP5 SCD5 SEC61A2 SECISBP2L SH3RF3 SHKBP1 SIGLEC1 SIN3B SLC14A1 SLC22A16 SLC25A1 SMAD4 SPATA7 SRRM2 SRSF3 STAM2 STAT2 STEAP4 TAGLN TCEANC TESC THBD THRB TLR5 TLR7 TMEM144 TMEM33 TMTC2 TMX3 TNFRSF17 TNFSF10 TNRC6B TOP2A TRPM6 TXNDC5 TYMS UBE2C VEGFC VPS35 VSTM1 WNK1 WWP2 XAF1 YES1 YIPF6 YLPM1 YOD1 ZBTB6 ZDHHC2 ZFAT

Column: bjc2016184a.nxml--Gene_symbol
Caption: a 17-gene expression profile most associated with DFS, as shown in Table 3A and **B**  Seventeen genes contained in the DFS discriminating profile (n=78)—GNPATGGPS1HS2ST1SLC15A1WISP3RMND5ACASP8INTS7TMEM74BMRS2DENND2CEID3TMEM168C9orf64CCDC41
Genes (15): CASP8 CCN6 CEP83 DENND2C EID3 GGPS1 GNPAT HS2ST1 INTS7 MRS2 QNG1 RMND5A SLC15A1 TMEM168 TMEM74B
